Paper: PMC10225730 (part 1 of 2)
Source: Rummagene, which extracts columns of genes from supplementary tables. Genes are given as human symbols even where the study used another organism, and not in the table's order.

Column: Table10.XLSX-ident_GO2Protein-Gene_name
Caption: Click here for additional data file
Genes (512): SERPINC1, RANBP1, ASAH1, ORM1, HSP90B1, CCT8, UTRN, ARHGDIB, EIF5A, CYB5A, OTUB1, VAPB, DSTN, ETFB, IQGAP1, API5, YWHAZ, YWHAG, CS, MTAP, HNRNPAB, FIS1, COX6C, GLO1, CTSB, CAPNS1, RAP1B, PSMC1, RPS14, C1QBP, PLS3, VDAC1, DIABLO, LMNB1, MDH1, RPS15, TUBB, ADI1, PSMA6, SRP54, MANF, SSRP1, PRDX5, PGD, H1-0, RPL14, SLC25A6, ANXA5, RPN2, ATP5PO, PSMA1, NAXE, ATP5ME, ATP5F1A, PLEC, HSP90AA1, COTL1, KLC1, DPYSL2, UCHL1, PPIA, ASNS, RPS25, GSTA4, COL6A3, RPS10, GDI2, RPL27A, SERBP1, SET, VAT1, ANXA2, RPL24, NDUFA5, HSPA1B, ALDH9A1, HNRNPA1L2, DCN, FMOD, CALU, ENO1, RPS5, HBB, ACY1, FKBP4, DEK, MVP, APOA4, NQO1, ESD, ARPC3, PRKAR2B, SNX3, CCT5, GLG1, SMS, ASPH, CBX1, SCARB2, VDAC3, H1-4, APOC3, SH3BGRL, KPNB1, RNH1, RPL5, SSB, HSP90AB1, HSD17B10, CCT6A, AKR1B1, LAP3, PARK7, PCBP1, FUBP1, HNRNPD, LRPAP1, CDK5, PAICS, P4HB, FKBP5, CTNNA1, TMED9, SRSF7, HNRNPM, DHX15, DCTN2, PMVK, CAND1, TSN, HSPE1, PSMA3, SLC25A5, ATP6V1E1, NONO, CHD4, LSM4, ATP5PB, LDHA, DYNLL1, EWSR1, ALDH2, RPS16, FUS, RPS19, PARP2, ARPC2, CCT7, TCP1, PSME2, RPL4, CDC37, ATP5MF, ALDH3A2, SMC3, IARS2, NME2, PGLS, HADH, RTRAF, COX5B, CNN2, YBX2, TGFBI, UGP2, PFDN1, TAGLN, MLEC, CBX5, ALDOA, LSM7, PSMA5, PTBP1, ILF2, GDI1, ENY2, FABP3, MAP4, PSPC1, PRDX1, DES, SMARCC2, CRYZ, TGM2, PEBP1, SCN2A, GSN, YARS1, SEC61A1, SRSF2, EIF3A, CSRP1, CACYBP, HERC2, RPL11, PSAT1, HSPA4, HSPA5, STAT1, PDCD5, GRHPR, RPL19, TXN, HACD3, HPX, RBMX, RPL17-C18orf32, RPS4X, PDIA4, CKAP4, ARFIP1, S100A13, RRBP1, NAPA, HNRNPH1, ATP1A1, LCP1, HADHB, PTGES3, COPA, NAXD, RPL3, ELOB, RPL26, PRDX3, PPIB, TMPO, IFI30, PCBP2, ATP5PD, EEF1A1, DHX9, FOLR2, IGF2BP3, NSD1, RBM4B, GMFB, CFL1, KRT7, FARSB, PSMC6, P4HA1, FGG, CLTA, KHSRP, RPS17, LMNB2, TXNDC5, HMGB2, RPS27A, CAPN1, ALB, CUL3, MYH9, TPR, HP, VDAC2, RPL7A, CAP1, RPL31, NES, EZR, HNRNPA3, RPS3A, RPL10, MDH2, SERPINH1, HNRNPA2B1, LMNA, PKM, DAG1, RAD23B, FGB, ARPC4, HDGFL2, MIF, STMN2, SOD1, HSPA8, CDC42, NDUFAB1, AP2M1, MYL6, RPL22, PFN1, RPS21, TUFM, RPL35A, ERH, AP2A1, ATP5F1C, LAMB1, NPM1, RPSA, EEF1D, MYLK, HNRNPU, GAPDH, VIM, CSTB, H2BC3, S100A6, PSMA4, TALDO1, RPS28, MAPRE1, TUBB4B, RCN1, EIF3E, PRDX6, RPN1, SNX2, ARPC5, CAPN2, ILF3, PRKCSH, RARS1, SOD2, GPI, MECP2, PRELP, UBE2V2, RACK1, CTSD, RPL23, ALDOC, H2AC12, CCT4, RPL27, EIF4A3, RPL38, ISYNA1, CCDC6, ANXA11, LDHB, QKI, FKBP10, LMCD1, HNRNPDL, RPL6, SARNP, BCAP31, ELOC, PPP5C, COX6B1, FBL, RPS9, ERLIN2, MCM4, SUMO2, PGAM1, COPE, ESYT1, ACO2, ADH5, RPL12, CCT2, SNRPD2, RPS11, RAB1B, MATR3, GGH, CLTC, SLC25A3, SRSF1, ZCCHC9, SLC25A4, PSMD11, RPL9, MARCKS, KRT14, EPHX1, H2BC11, COL1A1, STMN1, GANAB, GOT2, CYB5R3, PIP4K2A, TF, MACROH2A1, RPL13A, AKR1A1, DDX1, RAB11A, PFDN2, CALD1, EPRS1, KTN1, YWHAH, RPS20, AP2B1, HSPA2, REXO2, H2AC6, PCNA, AHSG, CALM3, AHCY, UBE2I, UQCRB, ARF1, DBI, RPL23A, LUM, LAMC1, HSD17B12, PRDX2, PPP2CB, GSTP1, IDH1, PARP1, TBCA, PYGL, RDX, RAN, SNX1, FRMPD4, ANP32B, STT3A, ACTR2, RPS2, DNAJA1, CHCHD3, CTBP1, PDIA3, SRSF3, GNG12, EEF1G, HADHA, EIF4A1, PSMC3, YWHAB, CNN3, PAFAH1B1, PYGB, GC, HNRNPH3, HP1BP3, PADI6, EIF3J, RAC1, PPP2R1A, H1-10, RTCB, NAP1L4, PSME1, IMPA1, UBXN4, VPS35, DYNC1H1, PPID, CISD1, PSMD12, RAB7A, RPL35, RBP1, CP, REEP5, PSMD13, PDHB, ITGB1, VAPA, RUVBL2, RPL10A, PSMA2, MYH11, TPM4, BANF1, H1-3, IDH3A, ARHGDIA, NUCLEOLIN, RPS12, PSMB7, LTA4H, ACAT1, PSMC2, UBA1, EEF1B2, DLD, COL6A2, ERP29, SFPQ, NAP1L1, YWHAQ, EFHD1, ATP2B1, RPS3, SLC25A24, ANXA6, RPLP2, SBDS, ALDH7A1, HSPA9, AIMP1, HSPB1, SAR1A, PCMT1, LSM14B, COL1A2, ATP5F1B, PABPC1, EEF2, PGRMC1, HMGB1, HNRNPK, FKBP1A, FBLN1, ATIC, EIF4A2, TPI1

Column: Table7.XLSX-ident_list-Gene_name; Table5.XLSX-Sheet1-Gene_name
Caption: Click here for additional data file
Genes (601): HSPB1, VDAC2, RPL5, KHSRP, VAPB, PSMD12, RPS14, PGLS, MDH2, PLG, STMN2, HSPG2, ORM1, PFDN2, H1-4, EEF1A1, SLC25A6, RPL19, DYNC1H1, ATP5F1A, RDX, FKBP4, EEF1D, ATP5ME, GDI2, GMFB, HADH, HSP90B1, HP, RAB7A, HNRNPU, NAP1L1, FBL, RARS1, MAPRE1, HSD17B12, TALDO1, FIS1, HMGB2, HSPA8, MECP2, GGH, PSMA2, SBDS, WDR1, PDCD6IP, PDIA4, SLC25A3, GOT2, CAP1, RNH1, MCM4, RBMX, RPS3, ILF3, ATP5F1C, LMCD1, SH3BGRL, ATP5MF, AP2A1, MVP, PCNA, RPS19, PSIP1, EWSR1, PRKAR2B, PYGL, SUGT1, CUL3, PPIA, COPA, RPL23A, DCTN1, PADI6, EIF4A1, RPS3A, CNN3, MARCKS, RPL4, LUM, RPL3, NQO1, MAP4, ESYT1, PMVK, SNX6, FMOD, PPP2CB, GLG1, PARK7, AP2B1, TPD52L2, ARF1, HNRNPH3, RPL11, S100A1, PTBP1, LGALS1, RPL10, PPIB, ACO2, HSD17B10, LZTFL1, CCT4, ECHS1, YARS1, PPFIBP1, SSB, DBI, RPL28, RPS28, TKTL1, TPR, EFHD1, ACTN1, RPS16, RBP1, H1-3, COX6B1, RPS5, ASNS, ARPC5, CD47, NUMA1, RPN1, CCT8, CNN2, ANXA11, RPN2, COTL1, COL6A3, NES, HSP90AA1, PLS3, ALDH7A1, KPNB1, RAB11A, ANXA5, PRELP, CNDP2, HNRNPDL, SUMO2, STIP1, ASPH, CACYBP, TUBB, MATR3, CD34, RANBP1, EIF3J, RPL38, RTRAF, PEBP1, IMPA1, DSTN, RPL6, STT3A, REEP5, HNRNPAB, PTGES3, CHCHD3, SELENBP1, CTBP1, RUVBL2, SET, CBX5, TSN, PAICS, STOML2, NAXE, PARP2, ATP5PO, UCHL1, PGD, FUS, RAB1B, RAN, TMED7, DHX9, MACROH2A1, DCN, ANP32A, BUB3, PABPC1, DNAJC8, IGF2BP3, GSTA4, CALD1, ELOB, FARSB, RPL7, PSMC1, TPM1, MANF, SOD2, RPL27A, PRDX3, NDUFA5, ATIC, DDX1, EIF3A, YWHAZ, STAT1, FGG, LSM14B, CISD1, HBB, SNX3, HNRNPA3, VAPA, COL12A1, CTTN, LAMB1, RBM4B, CCT5, SCARB2, SMC3, EIF4A2, CSRP1, ATP6V1E1, CTNND1, RCN1, PCBP2, HADHA, SMARCC2, RPS10, KLC1, RPL10A, GSTP1, CCDC60, HADHB, ARPC4, HERC2, NONO, COL1A2, LMNB1, LMNA, S100A6, OTUB1, HNRNPM, UTRN, FUBP1, MYH9, HP1BP3, LRPAP1, PSMC3, NASP, SON, PDHB, RPS12, AHCY, NAXD, ACTR2, PSMA1, PDAP1, OGN, REXO2, SCN2A, UQCRB, HMGB1, RAP1B, TMED9, ERH, ARHGDIB, GANAB, CAPN1, GPS1, RPS17, GAPDH, YBX2, PDCD5, APOA4, VDAC1, TF, PAFAH1B1, COL1A1, SERBP1, LDHB, OLFML1, C1QBP, ENO1, PCBP1, CYFIP2, P4HA1, ALDH3A2, AKR1B1, GC, ACY1, PRKCSH, CLTA, ADI1, EZR, CALM3, RPL24, ACAT1, RPS20, CDC42, MDH1, CTSD, TXN, IMMT, CHD4, PSAT1, CBX1, EMD, MTAP, ERP29, SEC61A1, LAMB2, PSPC1, MLEC, TGFBI, LCP1, PGRMC1, TXNDC5, CAND2, DHX15, ELOC, HSPA2, ARHGDIA, TUFM, PLPP1, PDCD4, PPP2R1A, RPS2, H2AC6, CALU, HACD3, VDAC3, MFAP4, DES, FKBP10, H1-0, AIMP1, DDAH2, IQGAP1, EEF1G, NSD1, ALDOC, SARNP, HSPE1, TPM4, EIF3E, ALB, GPI, HUWE1, UBE2I, ARCN1, PCMT1, SRI, ST13, FKBP3, EIF4A3, VPS35, RPS11, API5, CAVIN1, CORO1A, VAT1, ACTN4, IFI30, EPRS1, PHB1, PSMA6, CDK5, RPL14, DNAJA1, NDUFAB1, CTSB, PGAM1, PHB2, PRDX2, GSN, CAV1, QKI, MYL6, ILF2, APOC3, EMILIN1, RPS4X, PPP1R7, ATP5PB, SFPQ, DPYSL2, RPS21, NAPA, FLNA, EEF2, SRSF7, RPL7A, TGM2, HSPA1B, RPL12, CORO1C, COL6A2, VIM, H2BC11, HNRNPA2B1, TBCA, DLG5, PPID, NUDC, HYOU1, UBE2V2, PSME1, NME2, SRSF3, GRHPR, RPL9, XPO1, CCT6A, CAND1, FKBP5, CCT2, PSMB7, FABP3, CS, COPE, IARS2, PKM, DCTN2, CYB5R3, PSMA5, PIP4K2A, SSRP1, ANXA6, ADH5, TPI1, DLD, COL14A1, PPP5C, CTNNA1, PSMD7, TPM3, PPT1, CYB5A, KTN1, FOLR2, PFDN1, DAG1, TPD52, PSMA3, TCP1, SLC25A4, PLEC, COX5B, HSPA9, MYLK, SRP54, TMPO, ATP1A1, PRDX1, LAP3, DEK, FRMPD4, SRSF2, ATP5PD, AHSG, HSP90AB1, HNRNPK, FBLN1, S100A13, PARP1, RPL13A, RTCB, SRSF1, NUCLEOLIN, RPL35, RAP1GDS1, HSPA4, CAPNS1, SERPINH1, PSMC6, FKBP1A, RRBP1, PRKAR2A, SMS, ETFB, HSPA5, UBA1, ANP32B, DYNLL1, SAR1A, ALDH2, PSMD11, ADIRF, YWHAB, STMN1, UBXN4, FHL1, PDIA3, CPLANE1, GLO1, TMED10, P4HB, ARPC2, RPSA, H2BC3, YWHAH, IDH3A, CCDC6, SNRPD2, RPL22, RPL27, GNG12, PSMD13, ALDOA, PYGB, NAP1L4, ARFIP1, HNRNPD, RPS9, LAMC1, S100A10, RPL17-C18orf32, CAPN2, CSTB, HNRNPH1, PSMC2, H2AC12, RAC1, LSM4, ASAH1, MIF, UGP2, BCAP31, RPLP2, NACA, PSME2, TOMM70, HPX, EIF5A, ATOX1, PSMA4, RPS27A, BANF1, CDC37, ATP5F1B, ALDH9A1, MTPN, HSPA12B, TAGLN, ERLIN2, IDH1, PRDX5, CKAP4, SLC25A24, LDHA, DIABLO, FGB, PFN1, SLC25A5, RPS15, ENY2, NPM1, NEDD8, HDGFL2, PGRMC2, ATP2B1, RPL26, KRT7, RPL31, AP2M1, LMNB2, KRT14, H1-10, RACK1, LASP1, SNX2, LTA4H, SNX1, RPL35A, RPS25, SERPINC1, CFL1, ZCCHC9, RPL23, ISYNA1, GDI1, CLTC, ARPC3, EPHX1, TUBB4B, HNRNPA1L2, MYH11, CP, ESD, COPS7B, EEF1B2, CCT7, ANXA2, CRYZ, LSM7, YWHAG, YWHAQ, AKR1A1, PRDX6, RAD23B, ITGB1, SOD1, COX6C

Column: Table4.XLSX-Annotation_Combine-Gene_name
Caption: Click here for additional data file
Genes (1038): PPP2R1A, GC, HMGB2, SNU13, FKBP1A, GNA13, DHX15, RPL21, GSTP1, ANP32B, FARSB, CALM3, LCP1, PSMA7, RPS20, NPM1, RPA1, SNX1, RBM4B, EIF3E, ATP5PB, PPP1R16B, SF3B3, NOP56, PPP2R5C, LRP1, CCT2, RPL3, SNRPD2, KCTD12, PSMD5, FRMPD4, SEC61A1, SYCP3, CS, APMAP, ARPC3, RPL18A, FKBP3, SNX3, PDE1C, RUVBL1, EZR, HSPA4, PPID, COL1A2, SEPTIN11, DRC11, AIMP1, PRKAR2B, OTUB1, HSD17B10, RPS7, RARS1, LMAN1, PARVA, RBMX, PGLS, GYS1, ARCN1, IGF2BP3, TMED9, RPS25, COX5B, PCBP2, EEF1D, COL6A3, COX4I1, CCDC60, CTSD, ACTR3, RPS2, PADI6, CUL4B, KARS1, PPP1CC, PSMD11, PON2, NSD1, CAPN1, BET1L, ARF1, GGH, REEP5, YWHAZ, MYH9, RNPEP, PSMB1, SCARB2, DNAJC8, MACROH2A1, MAPRE1, RPS3A, CFL1, YWHAG, SELENBP1, HINT1, CRYZ, YTHDF2, SRSF3, CCT4, TXNDC5, SRI, ITIH1, TRIR, RALY, AHCY, ACTN1, NIBAN2, PGM3, PGD, ATP1A1, SET, LPP, H1-3, ITGB1, CAND2, SMARCE1, ALDH4A1, BOLA3, MCTS1, RAB1A, CYGB, FBLN1, H2AC12, SURF4, SYNCRIP, SBDS, HDHD2, VPS35, NAXE, PDZD11, RPS9, DIABLO, DHDH, TOMM70, VAMP2, CHCHD3, RSU1, NAXD, LMCD1, ACIN1, HSP90B1, GNAS, LAMC1, F2, PPP5C, EIF2S2, PARP1, LGALS1, NUTF2, RPL38, RPL11, H3-7, AP2M1, LMAN2, SSB, CPLANE1, AHCYL1, RPL23, SCN2A, BRD3, EIF2S3, EWSR1, RPS5, HADH, CDC42, ALDH9A1, RPL10A, ALDH2, LARS1, UBE2D3, OLA1, COPZ1, CRABP1, MYH11, RAI14, TPM1, MLEC, HNRNPK, CCDC6, ATP5PD, ELOC, PCMT1, PRPS1, ASAH1, AAMDC, RPL37A, LRRC41, PRDX3, RPL35A, SNX2, GLO1, PALM, PSMA4, COPB1, LMNB2, DLST, CLTA, FDPS, UQCRC1, CA2, CAPNS1, GALM, SNX5, PRKAR2A, CDC37, AGRN, RNH1, MTHFD1, RAD21, RAB5C, PSMA6, EEF1A1, PSMD10, RPS19, FLNA, PPP1R7, CFB, SH3GL2, SEC31A, PDIA5, STOML2, RPLP2, HNRNPD, RTN4, CAV1, SH3BGRL3, IGFN1, NAPA, FIS1, LSM14B, MTPN, TGM2, RPL27, LDHA, ACY1, VCP, SLC25A24, KRT8, ACOT9, TMEM43, ACO2, EIF5A, HSPA2, HNRNPA2B1, IQGAP2, CD81, EPB41L2, CORO1A, RPL8, CNN1, DHX9, CNP, HNRNPR, ISYNA1, B2M, CCT5, ELAVL1, APOA4, UBE2I, GATAD2B, YWHAH, ANP32A, VCL, HNRNPA3, PGAM5, COTL1, TUBB, DBI, RANBP1, ELAVL2, COL6A2, LAMB2, NDUFA5, RAB7A, HPX, GCLC, STMN2, DDX17, VDAC2, BCAP31, NME2, RPS28, ATP5F1C, ADCY3, SAE1, MAPK3, PFDN2, ACSF2, PPIB, RPS8, RAP1GDS1, PRIM2, QDPR, ARPIN, NEDD8, GNB1, SNRPG, ALDOC, EMD, SPTAN1, CYB5A, PFKL, GLRX3, PTBP2, RPS6, NOP58, NUCB1, IMMT, ENO1, TMEM109, GUK1, WDR1, ADAR, HBB, HYOU1, PPP1R2, DEK, EFHD1, MYO6, SERPINH1, TTR, RPL13, KHSRP, OLFML1, SLC25A5, NFRKB, SMC3, ALDOA, ALB, CSE1L, CLTC, TIAL1, S100A6, PARP2, CTTN, SDHA, AFG3L2, PRDX6, CNBP, ACO1, AK1, STMN1, HNRNPM, CAVIN1, COMT, LASP1, BLMH, PSMA3, GIMAP4, ANPEP, XPO1, CHD4, EPHX1, CACYBP, TPD52L2, MIF, TGFBI, YWHAB, TRIM28, RO60, EIF2B1, IFI30, RPS12, TBC1D24, RAB18, RAP1B, HADHA, SDCBP, MVP, HSPA1B, ST13, XRCC6, CD34, ADA, ACTN4, NAP1L1, CNPY4, AHSG, LUM, GRB2, RPL13A, HERC2, UBA1, TOP2A, ILF2, HP1BP3, RPL28, GSTA1, MAD1L1, CP, ETFB, COL1A1, EEF2, P4HA1, MSL2, NUP62, LDHB, DPYSL2, BCAS2, CAPN2, HSP90AA1, VPS26B, HNRNPH3, TAGLN, FKBP4, CYFIP2, S100A1, RPS10, H2AZ2, PTBP1, RAPGEF6, SLC4A1, RPS27A, RPS15, FN1, MAN2C1, PA2G4, DCPH1, STAT1, SSRP1, SRSF2, NHLRC2, PCBP1, EMILIN1, PSMD13, FUBP1, YWHAE, COPS7B, RTCB, RPL30, ABHD10, CAB39, UQCR10, VAPB, USP5, CTSB, ATP5PF, RPL27A, ADI1, TXN, CALD1, PAFAH1B1, RPS3, BTF3, SRSF1, H1-4, IARS2, PRKACA, P4HB, MYO5A, GSPT1, STIP1, FGB, AP1B1, ZP3, MYBBP1A, CROCC, HSPG2, RAB1B, ATP1B1, STMN4, STT3B, MAGI3, TMED10, NNT, RTRAF, SEPTIN7, HDGFL2, MFAP4, DNAH17, HARS1, CSRP1, GANAB, PSMC6, ELOB, TKTL1, ARHGDIA, SUGT1, BANF1, UGP2, ARFIP1, FLNB, PCYT1A, COPS2, PSME2, CD9, ANXA2, AKR1C8, RPS13, ATP5MF, EHD1, CALU, ECHS1, ZCCHC9, PPP2CB, MAP4, HPRT1, PMVK, ATIC, PGK1, FH, SERPINC1, RPL7A, PGM1, RAN, ATP5PO, SRSF7, SPR, DSTN, GABARAPL1, IMPA1, IDH1, TXNDC17, CD99, SSR2, HSD17B4, PYGB, SCCPDH, CAP1, FUS, TPI1, CDK5, ACBD7, ORM1, RPLP0, ARG1, G3BP2, NPEPPS, EIF3A, TCP1, RPL22, CNDP2, TPR, TMX1, TPM4, MYL6, PPT1, MATR3, PSMD7, NUCLEOLIN, PSME1, DCN, SNRPF, NID2, DAG1, PYGL, PFN1, PARK7, RPL15, CBX1, MTAP, ARHGDIB, SYPL1, DCTN2, UBE2V1, SUCLG2, SF3B6, XPO5, OGN, ETFA, PSMB2, GOT2, H2AC6, THOP1, LGALS3BP, RPL34, RPS14, RAB5B, RAD23B, EIF1B, RPS4X, ARMC10, PSMA2, CANX, KTN1, EFCAB12, RACK1, ACTC1, IDH3B, RPL31, ATP6V1E1, SNX6, MANF, COPS7A, SMARCC2, LRPAP1, HSPA5, GLG1, ADSL, EIF1AX, DDT, CLIC4, LMNA, NAP1L4, CBX3, CTNNB1, IST1, UQCRB, PDIA3, RPL35, LTA4H, ATP5F1E, SNX12, NONO, RPL24, FASN, VDAC1, H1-0, MLPH, ERP29, ASPH, ESD, PRDX1, PABPC1, DLAT, UNC45A, SUCLG1, GUSB, RCC2, PRELP, RPS17, SLC35B2, CRYM, PFDN1, CAT, NASP, GNA14, C1QBP, SOD2, UQCRC2, MAP1B, ARPC1B, RPL12, ILF3, SLC25A4, VPS29, RPL19, SDHB, ITPA, CMBL, COPA, ATL3, NQO1, H1-10, ACTR2, ACP1, CAND1, SPTBN1, ANXA5, AKR1B1, CUL3, CNPY2, ARPC4, MOGAT1, QKI, PSMD14, COX6B1, SEC22B, PDHA1, CNN2, PRDX4, LSM7, SAR1A, SERPINF1, PLG, COPS5, HSP90AB1, VAT1, YBX2, PRPSAP1, TUBA1B, PSMC2, PKM, PTER, CISD2, CD47, DYNC1H1, HNRNPAB, ERH, AP2B1, PRKAR1A, ANXA1, FERMT2, FTH1, PUF60, APOC3, NDUFAB1, RRBP1, EIF3J, HACD3, ENY2, GNG12, CKAP4, PEBP1, FHL1, AKR1A1, ANXA4, RPS23, ARPC2, PCNP, NUP155, MDH2, HP, IGBP1, CYB5R3, FGG, HRG, NSF, GDI1, RPL36A, MAPK14, PIP4K2A, PPIF, STT3A, ANXA11, SLC25A3, PPIA, S100A13, APOA1, FAM162A, CRIP2, PDAP1, ATP5F1A, EIF4A3, PSMC1, NDUFA10, PLEC, NACA, BDH2, AP2A1, VCAN, SF3B2, NME3, VAT1L, ORMDL3, RBP1, DCTN3, PSMD12, PSPC1, LMNB1, PSMA5, ERLIN2, RPSA, TECR, PCYOX1, ESYT2, PSMB4, MSN, RPN2, DDX1, CTNNA1, DYNLL2, API5, TALDO1, ADH5, CTNND1, DNAJA1, PGAM1, PGRMC1, KPNB1, RPL17-C18orf32, PHB1, SLC25A12, PDCD5, PAFAH1B2, IFIT5, EIF3M, ANXA6, PRDX5, GTF2I, YWHAQ, HSPB1, ITIH4, DLD, PSAT1, SNRNP200, CALR, ASNS, ATOX1, TF, LAP3, CTBP1, DDX39B, PSMC5, CSTB, PTS, DYNC1LI2, RPA2, APOH, LZTFL1, NUMA1, ATP6V1A, PHB2, GPI, ATP2A2, PDCD4, CCT3, HSPA8, HDLBP, LAMA5, YARS1, FKBP10, DCTN1, CISD1, CNN3, TPPP3, KLHL24, TUFM, PSIP1, HSPA12B, TBCA, PRKCSH, NUDC, UCHL1, H2BC11, HNRNPU, ALDH7A1, ZP4, VIM, ARL8B, PSMC3, RPS16, RPL4, SARNP, ATP5ME, ME2, HNRNPH1, RPS24, EXOC8, FMOD, UBXN4, ATP5F1B, TMEM97, PDIA4, UBE2N, BUB3, GDI2, HSD17B13, COL12A1, MCM4, RPL14, ANXA7, TCEA1, GMFB, RPL9, FSCN1, CCT7, TSN, EDF1, DCPS, IARS1, TRAP1, RPL18, RDX, GPS1, RPL6, GNAI2, TLN1, APOA2, ISOC1, BCORL1, RPL32, VAPA, HSPA9, FKBP5, SH3BGRL, COX6C, RPL5, SLC25A6, RPS21, FABP3, IQGAP1, HNRNPC, TPD52, DROSHA, PSMA1, C3, RCN1, EML4, RIPK1, MYLK, EEF1G, AP3D1, PLOD1, SUMO2, KLC1, BGN, CTNNBIP1, ACTB, HGS, RAB11A, ALDH1A3, SON, UBC, HUWE1, MCM2, PRDX2, NDRG1, RPL29, MECP2, DYNLL1, GAPDH, ANP32E, PDHB, TMED7, GSS, DTYMK, TMPO, NES, GSTA4, SCRN2, PAICS, EEF1B2, UGGT2, EIF4A1, RAC1, PLPP1, DLG5, RPN1, MARCKS, PPFIBP1, SNAPC4, MAN2B1, ARHGAP17, DDAH2, THY1, H2BC3, HNRNPA1L2, SMS, RPL7, ESYT1, VDAC3, DDB1, LIPK, SRP54, CBX5, CEP135, TUBB4B, SEPTIN10, RPL26, HSD17B12, HADHB, SOD1, CHORDC1, COL14A1, TPM3, IDH3A, RPL10, S100A10, COPE, TFG, EIF2S1, GSN, PCNA, ZCWPW1, HSPE1, KRT7, APEX1, HMGB1, MDH1, ALDH3A2, LUC7L, DDX6, BCAT2, ACAT1, SERBP1, RUVBL2, LZIC, ATP2B1, PFN2, CAPZA2, GRHPR, PSMB7, RPL37, EIF4A2, DES, CCT6A, TRAPPC3, ADIRF, IMPDH2, LSM4, SLC37A1, PTGES3, UTRN, NMT2, RPS11, PGRMC2, NUP58, SHOC1, KHDRBS1, ISG15, NUP85, RPL23A, DECR1, FBL, CD209, ADD1, S100A11, MRPS18B, REXO2, TLN2, H2BC15, FOLR2, UBE2V2, COX4I2, CYC1, ARPC5, PTPN23, TARS1, KRT14, PDCD6IP, FTL, AKAP12, VBP1, SF3A3, HNRNPDL, SPARC, HSPD1, SFPQ, EPRS1, FABP5, CORO1C, U2AF2, RHOC, SCFD1, HK1, SEPTIN9, CTSC, LAMB1, ZNF484, NIPSNAP2, CCT8, ATXN10, PLS3, PSMD3, EHD4

Column: Table6.XLSX-Z8346PI2o_and_Z8346PICr-Unnamed_4
Caption: Click here for additional data file
Genes (507): ATP6V1E1, TPM3, MYH11, PSMC6, HSPA9, CTNND1, SOD1, PRKAR2A, RAB11A, AP2M1, CBX5, UGP2, RPL17-C18orf32, RPL9, RNH1, CD47, GC, PDIA3, MATR3, RPS25, PCBP2, PSMA3, TMED10, HNRNPDL, COPE, RPS19, COL12A1, TSN, STOML2, NPM1, ACTN1, SCARB2, CHD4, RPS16, RPL4, RPL11, HYOU1, PSME1, S100A1, CSTB, UBE2V2, TOMM70, STMN2, PTBP1, RAP1B, CLTA, TUBB4B, PAFAH1B1, GDI1, NME2, NSD1, PGLS, FBL, CNN2, NQO1, TPD52L2, LMCD1, PDHB, SMS, H1-0, ILF3, AHCY, ERP29, CDC37, MVP, SEPTIN11, NASP, QKI, SRI, GSN, SFPQ, H1-3, LRPAP1, PKM, PSMA5, CACYBP, IARS2, LUM, EMILIN1, MYL6, DNAJA1, NDUFA5, TPI1, EIF5A, ATP5PO, NACA, PGAM1, TPD52, ITGB1, PPP2CB, LSM7, CBX1, EEF1G, DDX1, HSPA2, PPIA, PSPC1, RPL31, DHX15, CAPNS1, ANP32A, GANAB, FIS1, PPT1, PRDX3, ILF2, MIF, PSAT1, RPS20, HP1BP3, NEDD8, RPSA, STMN1, ALDH9A1, SLC25A6, RAD23B, EEF1D, ATP5F1C, PSMB7, HSPA8, CCDC60, DCTN1, SEPTIN9, REXO2, DDAH2, RBM4B, TGM2, RPS3, FLNA, STT3A, ENY2, RPS14, PPIB, CHCHD3, ALDOC, ETFB, LAP3, DLG5, CYB5A, SEPTIN10, CLTC, RTCB, EIF4A2, APOA4, SARNP, IQGAP1, ACTR2, HNRNPA3, FUS, RPS5, RPL23, RPS15, ISYNA1, SAR1A, KRT14, SERPINC1, ARPC2, RPL35, PCBP1, PGRMC1, HMGB2, PDCD6IP, ANXA2, PRELP, CAND2, CCT2, PARP1, PDCD5, HDGFL2, HNRNPA1L2, IMMT, ANXA11, PABPC1, PSMD13, LASP1, PLEC, BANF1, MFAP4, S100A6, RPS3A, CTBP1, PRDX2, HSP90AB1, RPS9, HACD3, LMNB2, RPL27, CTSD, SERPINH1, COPS7B, VIM, VPS35, ADH5, HMGB1, HNRNPH1, PLG, TMED7, EIF3J, DYNLL1, TBCA, PSMD7, RPL26, SRSF7, YWHAB, RPN1, H2AC6, NUDC, LMNA, RPL6, FGB, MYLK, ASNS, GPS1, ALDH3A2, IFI30, ATP5ME, GSTP1, RPS12, UCHL1, PRKCSH, DPYSL2, NONO, YWHAQ, SNX2, ATOX1, HNRNPAB, COL6A2, ATP5PD, MACROH2A1, HNRNPA2B1, CCT5, SNX6, RAB7A, EIF3E, LAMC1, CTSB, H2BC11, C1QBP, LGALS1, NDUFAB1, GAPDH, RPL7A, CALD1, ELOC, S100A10, ARHGDIA, VDAC3, ACTN4, HSPA1B, FKBP3, ATP5MF, CCT4, SMARCC2, EZR, MANF, LDHA, HP, ALDOA, SET, FKBP4, RPL12, PYGL, PDAP1, RPS28, VDAC1, PRDX1, YWHAG, CKAP4, SSB, TALDO1, EEF1A1, LTA4H, H1-4, DNAJC8, TAGLN, ALB, HSPE1, API5, STIP1, CAV1, HNRNPH3, DYNC1H1, CCT7, NAXD, NAP1L1, GOT2, ANXA5, PPP5C, EWSR1, YWHAZ, FBLN1, RPS4X, SRSF2, SEPTIN7, RRBP1, HSPB1, PFN1, COPA, TCP1, ATP2B1, CDC42, CPLANE1, SLC25A5, GPI, LCP1, SLC25A4, RPL10, TXN, MYH9, HSP90B1, FHL1, ADI1, GSTA4, PSME2, FKBP1A, UBE2I, RAN, RPN2, ATP1A1, SBDS, TMPO, CSRP1, PSMA1, KTN1, DHX9, EEF2, ARFIP1, RPL22, REEP5, NAXE, AKR1A1, COL1A2, FOLR2, RPS17, CYFIP2, MLEC, BUB3, TKTL1, SELENBP1, CALU, RAB1B, RAC1, WDR1, RPL35A, CFL1, RPS11, DLD, MECP2, CD34, CAP1, RPS10, ALDH7A1, HSPA12B, DBI, CAVIN1, BCAP31, RPLP2, RPL3, FGG, DCN, HNRNPM, RPL38, PRDX6, UBA1, TPM4, EFHD1, COX6B1, CCT8, NUMA1, DSTN, CTNNA1, VDAC2, HERC2, ATP5F1B, SCN2A, SUMO2, NAPA, EIF3A, HSD17B10, HNRNPK, PCMT1, NUCLEOLIN, PGRMC2, TPM1, AKR1B1, SRSF1, RPL23A, ATP5PB, RPL27A, CNDP2, ARF1, ACY1, LDHB, RUVBL2, SH3BGRL, PDCD4, ALDH2, IMPA1, MDH2, COL1A1, ASAH1, GLO1, PGD, ERH, ASPH, FABP3, HNRNPU, RPS21, SEC61A1, FUBP1, ENO1, CCT6A, PAICS, KPNB1, PHB2, PFDN2, TGFBI, KHSRP, ACO2, PARP2, UQCRB, PLPP1, PSIP1, CP, COL6A3, EIF4A1, RACK1, HNRNPD, MDH1, ORM1, HSPA4, OGN, ARPC4, ADIRF, S100A13, LAMB2, OTUB1, HADHB, ARCN1, ANXA6, PLS3, SON, CDK5, ERLIN2, ST13, MARCKS, PADI6, HSPA5, H2AC12, RPS27A, P4HB, PEBP1, HADH, HSD17B12, RPL5, RPL7, COTL1, TUBB, HSP90AA1, HBB, CAPN2, PSMA4, EPRS1, FKBP5, RPL14, NES, ANP32B, GMFB, ATP5F1A, PSMA6, RBMX, ZCCHC9, LMNB1, RPL10A, AHSG, CYB5R3, RANBP1, COL14A1, MTPN, SLC25A3, RPS2, EEF1B2, PARK7, RPL13A, DEK, CS, RDX, DES, FRMPD4, PPP2R1A, H1-10, RPL19, LZTFL1, PDIA4, PTGES3, PSMA2, CISD1, PSMC1, DAG1, TF, GDI2, HPX, ACAT1, AIMP1, CALM3, SRSF3, TMED9

Column: Table6.XLSX-Only_Z8346PI2o-Unnamed_4
Caption: Click here for additional data file
Genes (925): PSIP1, GIMAP4, TXNDC5, CLIC4, COX5B, SELENBP1, SEC22B, AP2B1, RPL21, ATXN10, PCBP1, CAP1, PRIM2, PTER, COMT, COL6A2, PYGL, NUP155, RPL22, RPL7, CTTN, EIF3M, RPN2, PTPN23, NID2, RPL8, PUF60, NONO, PGD, HNRNPDL, KRT7, SYPL1, APOC3, RARS1, STAT1, RO60, HK1, PSMC2, XRCC6, COL6A3, FN1, GYS1, VDAC3, FASN, HMGB1, HRG, PDE1C, HSPA4, CALD1, ORMDL3, CTNNA1, CNPY2, RPS8, ATP1A1, LMAN2, DCPH1, SEPTIN10, PCYOX1, RPS23, RPL18A, FTH1, MIF, LMNA, HDLBP, DYNC1H1, ATP5PF, EXOC8, ILF3, COX6C, YWHAE, BCORL1, MAN2C1, RPS5, SH3GL2, LGALS3BP, ME2, SNX2, RCN1, PCYT1A, HNRNPM, ANXA7, RAB1B, EIF4A1, SFPQ, ACIN1, HSPD1, CNN1, ARF1, BCAS2, DPYSL2, SPTAN1, UBE2D3, RAD21, ETFB, RNPEP, ATL3, COPA, H1-0, TMPO, CD99, PSMA3, NUMA1, PCNP, RPS11, PARP1, ANXA2, SCCPDH, YWHAB, YWHAH, S100A13, PRDX5, SERPINC1, RPL36A, RPS2, ARMC10, KARS1, ESD, THOP1, ALDH1A3, IMMT, PTBP2, DCPS, WDR1, IQGAP1, COX4I2, AKAP12, MYH9, HNRNPH3, PGAM5, CNBP, DTYMK, HSD17B13, COL14A1, TAGLN, ETFA, PSAT1, ATP5MF, PRDX2, APOA2, AFG3L2, RPL5, CAVIN1, ACTN4, ZP3, LSM4, NMT2, APEX1, ARHGDIB, MSN, BCAT2, PRPS1, ADSL, ANPEP, FMOD, RTN4, SERBP1, RPL35, ILF2, DCTN2, ARHGDIA, ERP29, ANXA11, LSM14B, HARS1, TPM3, GSS, LIPK, TBCA, MLPH, FH, CORO1C, PFDN1, ERH, AKR1B1, NUCB1, ACTN1, RPL13A, AP2A1, LAMA5, AP2M1, REEP5, RTCB, DYNLL1, ARPC3, SURF4, SSR2, RPL30, TPM4, CISD2, TIAL1, SRP54, RPL29, CTSD, SEPTIN11, RPL14, DCTN3, AKR1C8, MTHFD1, DCTN1, DHDH, TMEM109, TFG, CAB39, TPPP3, SYNCRIP, CD9, PSMB4, RTRAF, EEF1A1, FGG, LAMC1, UCHL1, PCNA, CA2, ABHD10, IQGAP2, MYO5A, PRKAR1A, KHDRBS1, RPL32, PSMD10, HSPA8, ADD1, IFIT5, RUVBL1, KLHL24, DHX15, CCDC6, SF3B3, GSTA4, HMGB2, PDAP1, LPP, SSB, RPL27, RPL18, RPL4, XPO5, ATP6V1E1, ARPC1B, LDHA, TRAP1, TOMM70, RAP1B, RPL13, LRRC41, PMVK, ITPA, PSMA1, BRD3, NUCLEOLIN, TPD52, CP, CFB, NAP1L1, BTF3, CLTC, PRKACA, DDX1, PDIA5, U2AF2, PALM, RPS9, TCP1, ACOT9, PRDX1, ISG15, FTL, FKBP3, HSPG2, PPT1, MTPN, OGN, RAN, LCP1, TSN, ADIRF, UBE2V2, LRP1, CUL4B, PDCD6IP, DCN, SSRP1, CANX, RPL10A, ARG1, TMED7, SAR1A, GSTP1, BDH2, RPA1, NOP56, ACO2, KCTD12, GNG12, KTN1, MCTS1, UBE2I, RAPGEF6, MATR3, SMC3, ATP5PD, GANAB, EPHX1, ATP6V1A, BET1L, SNX1, DYNLL2, UQCRC2, FERMT2, TARS1, COPS7A, ALDOA, GRB2, RPLP0, ATP5F1C, GDI1, ITIH4, HSP90AB1, CUL3, TUBB, HSPA5, CTNNBIP1, CFL1, PADI6, MAP4, RAB7A, PCMT1, ATOX1, AP3D1, MECP2, ITGB1, GC, UGGT2, PTS, DRC11, AKR1A1, MAN2B1, SMARCC2, CNN2, RPL7A, EZR, HSPA1B, GALM, TPR, DES, ZCWPW1, ARFIP1, EMILIN1, PRDX3, PRDX4, ITIH1, PKM, HPX, CDC37, SLC35B2, RAB18, HSD17B4, SNX5, PGRMC1, DNAJA1, CNN3, GSTA1, MYLK, SNX3, PON2, OTUB1, EEF1B2, SF3B2, GNAI2, SAE1, NEDD8, RPS15, RPL37A, HNRNPR, PPP1R2, RPL34, KRT8, ALDH4A1, EEF2, CTSB, CS, EDF1, NUP58, RPL9, STIP1, B2M, SLC25A24, SNRPG, GPI, PAICS, COPB1, BOLA3, RPL35A, GNA14, ALDOC, ACTB, RAB5C, ASAH1, EIF3J, PRELP, SNRNP200, LAMB2, ZP4, ADH5, DHX9, H2BC3, MCM4, SLC25A3, PARK7, YARS1, EIF4A2, STOML2, EIF4A3, GATAD2B, ANXA5, CRABP1, RBP1, PRKAR2A, SPR, SPARC, IARS1, RPL11, SMARCE1, EIF3E, CSE1L, RRBP1, COL12A1, VAMP2, MYO6, NUP85, AAMDC, SLC25A6, ALDH7A1, PPP1CC, RALY, USP5, CAV1, CCT2, NDUFA10, RPL10, TRAPPC3, MAP1B, OLA1, HNRNPK, RPL17-C18orf32, NIPSNAP2, RHOC, ALDH9A1, ANP32A, S100A10, RPS16, DLAT, LARS1, CTNNB1, H1-4, GDI2, DECR1, RACK1, GTF2I, SUMO2, SUCLG1, KHSRP, IMPDH2, RPS19, EIF2S2, PSMB1, SNX12, HUWE1, ACP1, COX4I1, REXO2, FABP3, FLNB, RBMX, DNAJC8, MTAP, YBX2, MYH11, HADH, RPS4X, NME2, ACAT1, PPIA, CDC42, RPS12, AGRN, PA2G4, H1-3, ALB, GUK1, CCT5, FGB, TMEM97, DSTN, SDHB, DYNC1LI2, SDHA, ATP5PO, CBX3, ACTR2, SARNP, PPP1R7, PSMD11, ATP5F1E, PSMD3, DDX17, TF, PGM3, RAC1, CRYZ, APOH, TECR, EFCAB12, RPS20, ELAVL2, CMBL, TMED10, TGM2, HSPB1, S100A1, SNAPC4, GOT2, PYGB, PPID, CHORDC1, COX6B1, RPL37, FDPS, VAPA, ELAVL1, NFRKB, EIF2S1, NIBAN2, PDHA1, UBE2N, CACYBP, H2BC15, FKBP4, NME3, RPLP2, CCT7, HNRNPA1L2, ALDH2, PDIA3, H1-10, HBB, LGALS1, SERPINH1, RPL26, TUBA1B, GMFB, IST1, TCEA1, LTA4H, RPN1, PFKL, RAB5B, UBA1, VCAN, PGM1, TKTL1, LRPAP1, NQO1, APOA4, PIP4K2A, MDH2, RPS17, PPP1R16B, ATP5PB, LMNB2, ORM1, ACO1, FKBP1A, CD81, GAPDH, EEF1G, SLC25A12, ANP32E, CAND2, EHD4, IDH1, RPL12, PSMD12, HP, MVP, CALR, HADHA, DBI, SET, TGFBI, STMN4, LAP3, CRYM, PPP2R5C, HNRNPAB, GNA13, MACROH2A1, NAP1L4, RPL6, ATP5F1A, CAPNS1, PDZD11, S100A11, ATIC, EIF3A, ATP2A2, TTR, KRT14, MAPK14, TXN, CYGB, MCM2, ARHGAP17, RPL27A, SCRN2, ENO1, DAG1, THY1, ANP32B, PSMD14, FKBP10, LMAN1, VCP, H2AZ2, EMD, TBC1D24, ATP5F1B, DDX6, HSPA2, PTBP1, IGF2BP3, PSME2, APMAP, RAP1GDS1, COPS2, PRKCSH, UQCR10, KLC1, SNRPF, DDX39B, HSP90AA1, GGH, HNRNPU, RPL3, GABARAPL1, HNRNPD, LASP1, DROSHA, PPIB, CAPZA2, CSRP1, RPS14, HNRNPH1, API5, SLC4A1, LAMB1, PLOD1, DLD, XPO1, RPS6, SDCBP, RCC2, TMX1, HACD3, RPL24, YTHDF2, RPL23A, ASPH, RPA2, CNDP2, FABP5, CCT4, VCL, ACTC1, SUGT1, RNH1, PRKAR2B, CORO1A, EIF1B, DLST, GRHPR, ESYT2, UNC45A, NNT, DDAH2, GNB1, FBL, MSL2, PLS3, SOD1, VAPB, NPM1, NDRG1, ANXA1, C3, BANF1, RAD23B, BGN, HNRNPA3, MYBBP1A, ANXA6, EWSR1, DIABLO, HSPE1, NOP58, PSMA7, CCT3, GLRX3, ALDH3A2, PSMD5, ELOB, FARSB, TALDO1, RPS3, UBC, SHOC1, RPS25, EHD1, PGK1, MARCKS, TLN1, DDT, UBE2V1, RPS28, MOGAT1, ADA, YWHAZ, FSCN1, BLMH, SUCLG2, SPTBN1, SCN2A, PTGES3, TRIR, RPS24, PDCD5, FHL1, ADAR, PFN2, VPS26B, ECHS1, EIF5A, DEK, SOD2, EPB41L2, RPL15, PHB1, COPS5, TXNDC17, PSMD13, G3BP2, HINT1, CCT8, PARVA, MFAP4, TOP2A, VAT1L, NASP, SF3A3, GUSB, SLC25A5, ISOC1, UQCRC1, ADCY3, PSMC5, SNRPD2, PSME1, HGS, EIF2B1, TPI1, LSM7, HSD17B12, EPRS1, UBXN4, EEF1D, SEC31A, LMNB1, VAT1, NUP62, MYL6, RPS3A, CAT, VDAC1, ACTR3, VIM, NUDC, OLFML1, NUTF2, VDAC2, CD209, H3-7, RPL38, CLTA, F2, PSMA6, STT3B, PHB2, ARPIN, AHSG, RPL19, HADHB, LUC7L, CAND1, TLN2, CYC1, AHCY, CNPY4, RAB11A, CROCC, RSU1, TUFM, SYCP3, SF3B6, HPRT1, RPL28, YWHAQ, P4HB, ST13, FUS, HSPA9, GPS1, GSPT1, PRPSAP1, RPL23, ACBD7, RAI14, STMN1, DNAH17, RAB1A, VPS35, UTRN, IGBP1, GCLC, PDHB, HYOU1, BCAP31, PSMD7, PABPC1, PPP2R1A, MAPK3, ATP1B1, HP1BP3, NSF, LZIC, ESYT1, DDB1, HDHD2, PSPC1, CKAP4, CYB5A, SERPINF1, FLNA, NPEPPS, MDH1, MAGI3, RDX, CNP, PPFIBP1, GLG1, TMEM43, ZNF484, PAFAH1B2, PLEC, CCT6A, AK1, AHCYL1, CRIP2, RPS7, PSMC6, VPS29, MAD1L1, PGAM1, SLC37A1, EML4, TPM1, APOA1, CTSC, ARL8B, PPIF, PSMB2, UGP2, HNRNPC, ANXA4, ACSF2, COPZ1, HSP90B1, GNAS, GLO1, HNRNPA2B1, CEP135, PSMC3, AP1B1, LDHB, MAPRE1, RPS13, IGFN1, SCFD1, TRIM28, CYB5R3, ARPC2, QDPR, FUBP1, SEPTIN7, NHLRC2, SNU13, SH3BGRL3, ARPC5, P4HA1, MRPS18B, SMS, ERLIN2, PDIA4, EIF1AX, ARPC4, RIPK1, CAPN1, H2BC11, IDH3B, EIF2S3, VBP1, IDH3A, PRDX6, FAM162A, TMED9
